Gene lists read by software from the paper's tables and supplementary files (Rummagene). Names were converted to human gene symbols, whatever the organism studied; row order is not kept.

Genes (1438): AARSD1, ABHD14B, ABL1, ACAA1, ACAN, ACE2, ACOX1, ACP5, ACP6, ACTA2, ACTN4, ACVRL1, ACY1, ADA, ADA2, ADAM15, ADAM8, ADAMTS13, ADAMTS15, ADAMTS16, ADAMTS8, ADCYAP1R1, ADGRB3, ADGRE2, ADGRG1, ADGRG2, ADH4, ADM, AFP, AGER, AGR2, AGR3, AGRN, AGRP, AGXT, AHCY, AHSP, AIF1, AIFM1, AK1, AKR1B1, AKR1C4, AKT1S1, AKT3, ALCAM, ALDH1A1, ALDH3A1, ALPP, AMBN, AMBP, AMFR, AMIGO2, AMN, AMY2A, AMY2B, ANG, ANGPT1, ANGPT2, ANGPTL1, ANGPTL2, ANGPTL3, ANGPTL4, ANGPTL7, ANKRD54, ANPEP, ANXA10, ANXA11, ANXA3, ANXA4, ANXA5, AOC1, AOC3, APBB1IP, APEX1, APLP1, APOH, APOM, APP, APRT, AREG, ARG1, ARHGAP1, ARHGAP25, ARHGEF12, ARID4B, ARNT, ARSA, ARSB, ART3, ARTN, ASAH2, ASGR1, ATF2, ATG4A, ATOX1, ATP5IF1, ATP5PO, ATP6AP2, ATP6V1D, ATP6V1F, ATXN10, AXIN1, AXL, AZU1, B4GALT1, B4GAT1, BACH1, BAG3, BAG6, BAIAP2, BAMBI, BANK1, BAX, BCAM, BCAN, BCL2L11, BCR, BGN, BID, BIN2, BIRC2, BLVRB, BOC, BPIFB1, BRK1, BSG, BST1, BST2, BTC, BTN2A1, BTN3A2, C19orf12, C1QA, C1QTNF1, C2, C2CD2L, C4BPB, CA1, CA11, CA12, CA13, CA14, CA2, CA3, CA4, CA5A, CA6, CA9, CADM3, CALB1, CALB2, CALCA, CALCOCO1, CAMKK1, CANT1, CAPG, CARHSP1, CASP1, CASP10, CASP2, CASP3, CBLIF, CBLN4, CC2D1A, CCDC80, CCL11, CCL13, CCL14, CCL15, CCL16, CCL17, CCL18, CCL19, CCL2, CCL20, CCL21, CCL22, CCL23, CCL24, CCL25, CCL26, CCL27, CCL28, CCL3, CCL4, CCL5, CCL7, CCL8, CCN1, CCN2, CCN3, CCN4, CCN5, CCS, CCT5, CD109, CD14, CD160, CD163, CD164, CD177, CD1C, CD200, CD200R1, CD207, CD209, CD22, CD244, CD27, CD274, CD276, CD28, CD2AP, CD300C, CD300E, CD300LF, CD300LG, CD302, CD33, CD34, CD38, CD4, CD40, CD40LG, CD46, CD48, CD5, CD55, CD58, CD59, CD6, CD63, CD69, CD70, CD74, CD79B, CD83, CD84, CD8A, CD93, CD99, CD99L2, CDC27, CDC37, CDCP1, CDH1, CDH15, CDH17, CDH2, CDH3, CDH5, CDH6, CDHR1, CDHR2, CDHR5, CDKN1A, CDKN2D, CDNF, CDON, CDSN, CEACAM1, CEACAM21, CEACAM3, CEACAM5, CEACAM8, CEBPB, CELA3A, CEP164, CEP20, CEP43, CEP85, CERT1, CES1, CES2, CES3, CETN2, CFC1, CGA, CGREF1, CHAC2, CHEK2, CHGB, CHI3L1, CHIT1, CHL1, CHMP1A, CHRDL1, CHRDL2, CIAPIN1, CKAP4, CLC, CLEC10A, CLEC11A, CLEC14A, CLEC1A, CLEC1B, CLEC4A, CLEC4C, CLEC4D, CLEC4G, CLEC5A, CLEC6A, CLEC7A, CLIP2, CLMP, CLPP, CLPS, CLSPN, CLSTN1, CLSTN2, CLTA, CLUL1, CNDP1, CNPY2, CNPY4, CNST, CNTN1, CNTN2, CNTN3, CNTN4, CNTN5, CNTNAP2, COCH, COL18A1, COL1A1, COL4A1, COL6A3, COL9A1, COLEC12, COMP, COMT, COPE, CORO1A, COX5B, CPA1, CPA2, CPB1, CPE, CPM, CPPED1, CPVL, CPXM1, CR2, CRACR2A, CRADD, CREG1, CRELD2, CRH, CRHBP, CRHR1, CRIM1, CRIP2, CRIPTO, CRISP2, CRKL, CRLF1, CRNN, CRTAC1, CRTAM, CRX, CSF1, CSF2RA, CSF3, CST3, CST5, CST6, CST7, CSTB, CTF1, CTRB1, CTRC, CTSB, CTSC, CTSD, CTSF, CTSH, CTSL, CTSO, CTSS, CTSV, CTSZ, CX3CL1, CXADR, CXCL1, CXCL10, CXCL11, CXCL12, CXCL13, CXCL14, CXCL16, CXCL17, CXCL3, CXCL5, CXCL6, CXCL8, CXCL9, DAB2, DAG1, DAPP1, DARS1, DBI, DBNL, DCBLD2, DCN, DCTN1, DCTN2, DCTN6, DCTPP1, DCXR, DDAH1, DDC, DDR1, DECR1, DFFA, DGKZ, DIABLO, DKK1, DKK3, DKK4, DKKL1, DLK1, DLL1, DNAJA2, DNAJB1, DNAJB8, DNER, DNMBP, DNPH1, DOK2, DPEP1, DPEP2, DPP10, DPP4, DPP6, DPP7, DPT, DPY30, DRAXIN, DRG2, DSC2, DSG2, DSG3, DSG4, DTX3, DUOX2, DUSP3, EBAG9, ECE1, EDA2R, EDAR, EDIL3, EFEMP1, EFNA1, EFNA4, EGF, EGFL7, EGFR, EGLN1, EIF4B, EIF4EBP1, EIF4G1, EIF5A, ELOA, ENAH, ENG, ENO1, ENO2, ENPP2, ENPP5, ENPP7, ENTPD2, ENTPD5, ENTPD6, EPHA1, EPHA10, EPHA2, EPHB4, EPHB6, EPHX2, EPO, EPS8L2, ERBB2, ERBB3, ERBB4, ERBIN, EREG, ERP44, ESAM, ESM1, EZR, F11R, F2R, F3, F7, F9, FABP1, FABP2, FABP4, FABP5, FABP6, FABP9, FADD, FAM3B, FAM3C, FAP, FAS, FASLG, FBP1, FCAR, FCER2, FCGR2A, FCGR2B, FCGR3B, FCN2, FCRL1, FCRL3, FCRL5, FCRL6, FCRLB, FEN1, FES, FETUB, FGF19, FGF2, FGFBP1, FGFR2, FGR, FHIT, FIS1, FKBP1B, FKBP4, FKBP5, FKBP7, FLI1, FLRT2, FLT1, FLT3, FLT3LG, FLT4, FMNL1, FMR1, FOLR1, FOLR2, FOLR3, FOSB, FOXO1, FOXO3, FRZB, FST, FSTL3, FUCA1, FURIN, FUS, FUT8, FXN, FXYD5, FYB1, GAL, GALNT10, GALNT2, GALNT3, GALNT7, GAS6, GBP2, GBP4, GCG, GCNT1, GDF15, GDNF, GFAP, GFER, GFOD2, GFRA2, GFRA3, GGA1, GGH, GGT1, GGT5, GH2, GHRHR, GHRL, GKN1, GLB1, GLO1, GLOD4, GLRX, GLT8D2, GMPR, GNE, GNLY, GOLM2, GOPC, GP1BA, GP2, GP6, GPA33, GPC1, GPC5, GPKOW, GPNMB, GPR37, GRAP2, GRK5, GRN, GRPEL1, GSAP, GSTA1, GSTA3, GSTP1, GUCA2A, GUSB, GYS1, GZMA, GZMB, GZMH, HAGH, HAO1, HARS1, HAVCR1, HAVCR2, HBQ1, HCLS1, HDGF, HEBP1, HEXIM1, HGF, HGS, HK2, HLA-DRA, HLA-E, HMBS, HMOX1, HMOX2, HNMT, HNRNPK, HPCAL1, HPGDS, HS3ST3B1, HS6ST1, HSD11B1, HSP90B1, HSPA1A, HSPB1, HSPB6, HSPG2, HTRA2, HYAL1, HYOU1, ICA1, ICAM1, ICAM2, ICAM3, ICAM4, ICAM5, ICOSLG, IDI2, IDS, IDUA, IFNG, IFNGR1, IFNGR2, IFNL1, IFNLR1, IGF1R, IGF2R, IGFBP1, IGFBP3, IGFBP4, IGFBP6, IGFBP7, IGFBPL1, IGSF3, IGSF8, IKBKG, IKZF2, IL10, IL10RA, IL10RB, IL11, IL12B, IL12RB1, IL13, IL13RA1, IL15, IL16, IL17A, IL17C, IL17D, IL17F, IL17RA, IL17RB, IL18, IL18RAP, IL19, IL1A, IL1B, IL1R1, IL1R2, IL1RAP, IL1RN, IL2, IL20RA, IL27, IL2RB, IL32, IL33, IL33R, IL34, IL36R, IL3RA, IL4, IL4R, IL5, IL5RA, IL6, IL6R, IL6ST, IL7, IL7R, ILKAP, IMPA1, ING1, INHBC, INPP1, INPPL1, IPCEF1, IQGAP2, IRAG2, IRAK1, IRAK4, IRF9, ISLR2, ISM1, ITGA11, ITGA5, ITGA6, ITGAM, ITGAV, ITGB1, ITGB1BP1, ITGB1BP2, ITGB2, ITGB5, ITGB6, ITGB7, ITIH3, ITM2A, IVD, JAM2, JCHAIN, JUN, KAZALD1, KCNIP4, KDR, KEL, KIFBP, KIR2DL3, KIR3DL1, KIRREL2, KIT, KITLG, KLB, KLK1, KLK10, KLK11, KLK12, KLK13, KLK14, KLK4, KLK6, KLK8, KLRB1, KLRD1, KPNA1, KRT14, KRT18, KRT19, KRT5, KYAT1, KYNU, L1CAM, LACTB2, LAG3, LAIR1, LAIR2, LAMA4, LAMP2, LAMP3, LAP3, LAT, LAT2, LAYN, LBP, LBR, LCN2, LEFTY2, LEP, LEPR, LGALS1, LGALS3, LGALS4, LGALS8, LGALS9, LGMN, LHB, LHPP, LIF, LIFR, LILRA2, LILRA5, LILRB1, LILRB2, LILRB4, LILRB5, LPCAT2, LPL, LPO, LRIG1, LRP1, LRP11, LRPAP1, LRRC25, LRRN1, LSM1, LSP1, LTA, LTA4H, LTBP2, LTBP3, LTBR, LTO1, LXN, LY6D, LY75, LY9, LY96, LYAR, LYN, LYPD1, LYPD3, LYPD8, MAD1L1, MAEA, MAGED1, MANF, MANSC1, MAP2K6, MAP3K5, MAP4K5, MAPK9, MAPT, MARCO, MASP1, MATN2, MATN3, MAVS, MAX, MB, MCAM, MCFD2, MDGA1, MDK, MED18, MEGF10, MEGF9, MEP1B, MEPE, MERTK, MESD, MET, METAP1, METAP1D, METAP2, METRNL, MFAP3, MFAP5, MFGE8, MGLL, MGMT, MIA, MIF, MILR1, MITD1, MLN, MME, MMP10, MMP12, MMP13, MMP2, MMP3, MMP7, MMP8, MMP9, MNDA, MOG, MPHOSPH8, MPI, MPIG6B, MPO, MRPL46, MSLN, MSMB, MSR1, MSRA, MSTN, MTPN, MUC13, MUC16, MVK, MYO9B, MYOC, MZB1, MZT1, NAAA, NADK, NAMPT, NBL1, NBN, NCAM1, NCAM2, NCAN, NCF2, NCK2, NCLN, NCR1, NCS1, NDRG1, NDUFS6, NECTIN2, NECTIN4, NEFL, NELL1, NELL2, NF2, NFASC, NFATC1, NFATC3, NFKBIE, NGF, NID1, NID2, NINJ1, NME3, NMNAT1, NOMO1, NOS1, NOS3, NOTCH1, NPDC1, NPM1, NPPB, NPPC, NPTN, NPTX1, NPTXR, NPY, NQO2, NRP1, NRP2, NRTN, NSFL1C, NT5C3A, NT5E, NTF3, NTF4, NTRK2, NTRK3, NUB1, NUCB2, NUDC, NUDT2, NUDT5, NXPH1, OBP2B, ODAM, OGFR, OGN, OLR1, OMD, OMG, OPTC, OSM, OSMR, OXT, P4HB, PADI2, PADI4, PAEP, PAG1, PAK4, PAM, PAMR1, PAPPA, PARK7, PARP1, PBLD, PCDH1, PCDH17, PCOLCE, PCSK9, PDCD1, PDCD1LG2, PDCD5, PDCD6, PDGFA, PDGFB, PDGFC, PDGFRA, PDGFRB, PDLIM7, PDP1, PEAR1, PEBP1, PECAM1, PFDN2, PFKFB2, PGF, PGLYRP1, PHOSPHO1, PI3, PIK3AP1, PIK3IP1, PILRA, PILRB, PKLR, PLA2G10, PLA2G15, PLA2G1B, PLA2G2A, PLA2G4A, PLA2G7, PLAT, PLAU, PLAUR, PLIN1, PLIN3, PLPBP, PLTP, PLXDC1, PLXNA4, PLXNB1, PLXNB2, PLXNB3, PM20D1, PMVK, PNLIPRP2, PNPT1, PODXL, PODXL2, POLR2F, PON2, PON3, PPCDC, PPIB, PPM1A, PPME1, PPP1R12A, PPP1R2, PPP1R9B, PPP3R1, PPY, PQBP1, PRCP, PRDX1, PRDX3, PRDX5, PRDX6, PREB, PRELP, PRKAB1, PRKAR1A, PRKCQ, PRKRA, PRL, PROC, PROK1, PRSS2, PRSS27, PRSS8, PRTFDC1, PRTG, PRTN3, PSG1, PSIP1, PSMA1, PSMD9, PSME1, PSME2, PSMG3, PSPN, PSRC1, PTEN, PTGDS, PTH1R, PTK7, PTN, PTPN1, PTPN6, PTPRF, PTPRM, PTPRN2, PTPRS, PTS, PTX3, PVALB, PVR, PXN, QDPR, QPCT, RAB37, RAB6A, RAB6B, RABEPK, RABGAP1L, RAD23B, RANGAP1, RARRES1, RARRES2, RASA1, RASSF2, RBKS, RBP2, RBP5, RCOR1, REG1A, REG1B, REG3A, REG4, RELT, REN, RET, RETN, RGMA, RGMB, RGS8, RHOC, RIGI, RILP, RNASE3, RNASET2, RNF41, ROBO1, ROBO2, ROR1, RP2, RRM2, RRM2B, RSPO1, RSPO3, RTBDN, RTN4R, RUVBL1, RWDD1, S100A11, S100A12, S100A16, S100A4, S100P, SAMD9L, SCAMP3, SCARA5, SCARB1, SCARB2, SCARF1, SCARF2, SCG2, SCG3, SCGB1A1, SCGB3A1, SCGB3A2, SCGN, SCLY, SCP2, SCRN1, SDC1, SDC4, SELE, SELP, SELPLG, SEMA3F, SEMA4C, SEMA4D, SEMA7A, SEPTIN9, SERPINA11, SERPINA12, SERPINA9, SERPINB1, SERPINB5, SERPINB6, SERPINB8, SERPINB9, SERPINE1, SESTD1, SETMAR, SEZ6L, SEZ6L2, SF3B4, SFRP1, SFTPA1, SFTPA2, SFTPD, SH2B3, SH2D1A, SHMT1, SIAE, SIGLEC1, SIGLEC10, SIGLEC15, SIGLEC5, SIGLEC6, SIGLEC7, SIGLEC9, SIRPA, SIRPB1, SIRT2, SIRT5, SIT1, SKAP1, SKAP2, SLAMF1, SLAMF6, SLAMF7, SLAMF8, SLC16A1, SLC27A4, SLC39A14, SLC39A5, SLIT2, SLITRK2, SLITRK6, SMAD1, SMAD5, SMARCA2, SMOC1, SMOC2, SMPD1, SMPDL3A, SNAP23, SNAP29, SNCG, SNX9, SOD1, SOD2, SORCS2, SORD, SORT1, SOST, SPARC, SPARCL1, SPINK1, SPINK4, SPINK5, SPINK6, SPINT1, SPINT2, SPOCK1, SPON1, SPON2, SPP1, SPRY2, SRC, SRP14, SRPK2, SSB, SSC4D, SSC5D, ST3GAL1, ST6GAL1, STAMBP, STAT5B, STC1, STC2, STIP1, STK11, STK24, STK4, STX16, STX4, STX6, STX8, STXBP3, SUGT1, SULT1A1, SULT2A1, SUMF2, SUSD1, SUSD2, TACC3, TACSTD2, TAFA5, TANK, TARBP2, TBC1D17, TBC1D23, TBC1D5, TBCB, TBCC, TBL1X, TCL1A, TCL1B, TCN2, TDRKH, TEK, TF, TFF1, TFF2, TFF3, TFPI, TFPI2, TFRC, TGFA, TGFBI, TGFBR2, TGFBR3, TGM2, THBD, THBS2, THBS4, THOP1, THPO, TIA1, TIE1, TIGAR, TIMD4, TIMP1, TIMP3, TIMP4, TINAGL1, TJAP1, TLR3, TMPRSS15, TMPRSS5, TMSB10, TNC, TNF, TNFAIP8, TNFRSF10A, TNFRSF10B, TNFRSF10C, TNFRSF11A, TNFRSF11B, TNFRSF12A, TNFRSF13B, TNFRSF13C, TNFRSF14, TNFRSF19, TNFRSF1A, TNFRSF1B, TNFRSF21, TNFRSF4, TNFRSF6B, TNFRSF8, TNFRSF9, TNFSF10, TNFSF11, TNFSF12, TNFSF13, TNFSF13B, TNFSF14, TNNI3, TNR, TNXB, TP53, TP53INP1, TPMT, TPP1, TPPP3, TPSAB1, TPT1, TRAF2, TREM1, TREM2, TREML2, TRIAP1, TRIM21, TRIM5, TRRAP, TSHB, TSLP, TSPAN1, TST, TUBGCP5, TXLNA, TXNDC15, TXNDC5, TXNRD1, TYMP, TYRO3, UBAC1, ULBP2, UMOD, UNC5C, USO1, USP8, UXS1, VAMP5, VASH1, VASN, VAT1, VCAM1, VCAN, VEGFA, VEGFC, VEGFD, VIM, VMO1, VNN2, VPS37A, VPS53, VSIG2, VSIG4, VSIR, VSTM1, VSTM2L, VTA1, VTCN1, VWA1, VWC2, WARS1, WAS, WASF1, WASF3, WFDC12, WFDC2, WFIKKN1, WFIKKN2, WIF1, WNT9A, WWP2, XCL1, XG, XPNPEP2, XRCC4, YES1, YTHDF3, ZBTB16, ZBTB17
Column: BLOODA_ADV-2024-014467-mmc1.xlsx-Olink_data-protein

Genes (1475): AARSD1, ABHD14B, ABL1, ACAA1, ACAN, ACE2, ACOX1, ACP5, ACP6, ACTA2, ACTN4, ACVRL1, ACY1, ADA, ADA2, ADAM15, ADAM22, ADAM23, ADAM8, ADAMTS13, ADAMTS15, ADAMTS16, ADAMTS8, ADCYAP1R1, ADGRB3, ADGRE2, ADGRE5, ADGRG1, ADGRG2, ADH4, ADM, AFP, AGER, AGR2, AGR3, AGRN, AGRP, AGXT, AHCY, AHSP, AIF1, AIFM1, AK1, AKR1B1, AKR1C4, AKT1S1, AKT3, ALCAM, ALDH1A1, ALDH3A1, ALPP, AMBN, AMBP, AMFR, AMIGO2, AMN, AMY2A, AMY2B, ANG, ANGPT1, ANGPT2, ANGPTL1, ANGPTL2, ANGPTL3, ANGPTL4, ANGPTL7, ANKRD54, ANPEP, ANXA10, ANXA11, ANXA3, ANXA4, ANXA5, AOC1, AOC3, APBB1IP, APEX1, APLP1, APOH, APOM, APP, APRT, AREG, ARG1, ARHGAP1, ARHGAP25, ARHGEF12, ARID4B, ARNT, ARSA, ARSB, ART3, ARTN, ASAH2, ASGR1, ATF2, ATG4A, ATOX1, ATP5IF1, ATP5PO, ATP6AP2, ATP6V1D, ATP6V1F, ATXN10, AXIN1, AXL, AZU1, B4GALT1, B4GAT1, BACH1, BAG3, BAG6, BAIAP2, BAMBI, BANK1, BAX, BCAM, BCAN, BCL2L11, BCR, BGN, BID, BIN2, BIRC2, BLMH, BLVRB, BMP4, BMP6, BOC, BPIFB1, BRK1, BSG, BST1, BST2, BTC, BTN2A1, BTN3A2, C19orf12, C1QA, C1QTNF1, C2, C2CD2L, C4BPB, CA1, CA11, CA12, CA13, CA14, CA2, CA3, CA4, CA5A, CA6, CA9, CADM3, CALB1, CALB2, CALCA, CALCOCO1, CAMKK1, CANT1, CAPG, CARHSP1, CASP1, CASP10, CASP2, CASP3, CASP8, CBLIF, CBLN4, CC2D1A, CCDC80, CCL11, CCL13, CCL14, CCL15, CCL16, CCL17, CCL18, CCL19, CCL2, CCL20, CCL21, CCL22, CCL23, CCL24, CCL25, CCL26, CCL27, CCL28, CCL3, CCL4, CCL5, CCL7, CCL8, CCN1, CCN2, CCN3, CCN4, CCN5, CCS, CCT5, CD109, CD14, CD160, CD163, CD164, CD177, CD1C, CD200, CD200R1, CD207, CD209, CD22, CD244, CD27, CD274, CD276, CD28, CD2AP, CD300C, CD300E, CD300LF, CD300LG, CD302, CD33, CD34, CD38, CD4, CD40, CD40LG, CD46, CD48, CD5, CD55, CD58, CD59, CD6, CD63, CD69, CD70, CD74, CD79B, CD83, CD84, CD8A, CD93, CD99, CD99L2, CDC27, CDC37, CDCP1, CDH1, CDH15, CDH17, CDH2, CDH3, CDH5, CDH6, CDHR1, CDHR2, CDHR5, CDKN1A, CDKN2D, CDNF, CDON, CDSN, CEACAM1, CEACAM21, CEACAM3, CEACAM5, CEACAM8, CEBPB, CELA3A, CEP164, CEP20, CEP43, CEP85, CERT1, CES1, CES2, CES3, CETN2, CFC1, CGA, CGREF1, CHAC2, CHEK2, CHGB, CHI3L1, CHIT1, CHL1, CHMP1A, CHRDL1, CHRDL2, CIAPIN1, CKAP4, CKMT1A, CLC, CLEC10A, CLEC11A, CLEC14A, CLEC1A, CLEC1B, CLEC4A, CLEC4C, CLEC4D, CLEC4G, CLEC5A, CLEC6A, CLEC7A, CLIP2, CLMP, CLPP, CLPS, CLSPN, CLSTN1, CLSTN2, CLTA, CLUL1, CNDP1, CNPY2, CNPY4, CNST, CNTN1, CNTN2, CNTN3, CNTN4, CNTN5, CNTNAP2, COCH, COL18A1, COL1A1, COL4A1, COL6A3, COL9A1, COLEC12, COMP, COMT, COPE, CORO1A, COX5B, CPA1, CPA2, CPB1, CPE, CPM, CPPED1, CPVL, CPXM1, CR2, CRACR2A, CRADD, CREG1, CRELD2, CRH, CRHBP, CRHR1, CRIM1, CRIP2, CRIPTO, CRISP2, CRKL, CRLF1, CRNN, CRTAC1, CRTAM, CRX, CSF1, CSF2RA, CSF3, CST3, CST5, CST6, CST7, CSTB, CTF1, CTRB1, CTRC, CTSB, CTSC, CTSD, CTSF, CTSH, CTSL, CTSO, CTSS, CTSV, CTSZ, CX3CL1, CXADR, CXCL1, CXCL10, CXCL11, CXCL12, CXCL13, CXCL14, CXCL16, CXCL17, CXCL3, CXCL5, CXCL6, CXCL8, CXCL9, DAB2, DAG1, DAPP1, DARS1, DBI, DBNL, DCBLD2, DCN, DCTN1, DCTN2, DCTN6, DCTPP1, DCXR, DDAH1, DDC, DDR1, DECR1, DEFA1B, DEFB4B, DFFA, DGKZ, DIABLO, DKK1, DKK3, DKK4, DKKL1, DLK1, DLL1, DNAJA2, DNAJB1, DNAJB8, DNER, DNMBP, DNPH1, DOK2, DPEP1, DPEP2, DPP10, DPP4, DPP6, DPP7, DPT, DPY30, DRAXIN, DRG2, DSC2, DSG2, DSG3, DSG4, DTX3, DUOX2, DUSP3, EBAG9, EBI3, ECE1, EDA2R, EDAR, EDIL3, EFEMP1, EFNA1, EFNA4, EGF, EGFL7, EGFR, EGLN1, EIF4B, EIF4EBP1, EIF4G1, EIF5A, ELOA, ENAH, ENG, ENO1, ENO2, ENPP2, ENPP5, ENPP7, ENTPD2, ENTPD5, ENTPD6, EPCAM, EPHA1, EPHA10, EPHA2, EPHB4, EPHB6, EPHX2, EPO, EPS8L2, ERBB2, ERBB3, ERBB4, ERBIN, EREG, ERP44, ESAM, ESM1, EZR, F11R, F2R, F3, F7, F9, FABP1, FABP2, FABP4, FABP5, FABP6, FABP9, FADD, FAM3B, FAM3C, FAP, FAS, FASLG, FBP1, FCAR, FCER2, FCGR2A, FCGR2B, FCGR3B, FCN2, FCRL1, FCRL2, FCRL3, FCRL5, FCRL6, FCRLB, FEN1, FES, FETUB, FGF19, FGF2, FGF21, FGF23, FGF5, FGFBP1, FGFR2, FGR, FHIT, FIS1, FKBP1B, FKBP4, FKBP5, FKBP7, FLI1, FLRT2, FLT1, FLT3, FLT3LG, FLT4, FMNL1, FMR1, FOLR1, FOLR2, FOLR3, FOSB, FOXO1, FOXO3, FRZB, FST, FSTL3, FUCA1, FURIN, FUS, FUT3, FUT8, FXN, FXYD5, FYB1, GAL, GALNT10, GALNT2, GALNT3, GALNT7, GAS6, GBP2, GBP4, GCG, GCNT1, GDF15, GDF2, GDNF, GFAP, GFER, GFOD2, GFRA1, GFRA2, GFRA3, GGA1, GGH, GGT1, GGT5, GH1, GH2, GHRHR, GHRL, GKN1, GLB1, GLO1, GLOD4, GLRX, GLT8D2, GMPR, GNE, GNLY, GOLM2, GOPC, GP1BA, GP2, GP6, GPA33, GPC1, GPC5, GPKOW, GPNMB, GPR37, GRAP2, GRK5, GRN, GRPEL1, GSAP, GSTA1, GSTA3, GSTP1, GUCA2A, GUSB, GYS1, GZMA, GZMB, GZMH, HAGH, HAO1, HARS1, HAVCR1, HAVCR2, HBEGF, HBQ1, HCLS1, HDGF, HEBP1, HEXIM1, HGF, HGS, HK2, HLA-DRA, HLA-E, HMBS, HMOX1, HMOX2, HNMT, HNRNPK, HPCAL1, HPGDS, HS3ST3B1, HS6ST1, HSD11B1, HSP90B1, HSPA1A, HSPB1, HSPB6, HSPG2, HTRA2, HYAL1, HYOU1, ICA1, ICAM1, ICAM2, ICAM3, ICAM4, ICAM5, ICOSLG, IDI2, IDS, IDUA, IFNG, IFNGR1, IFNGR2, IFNL1, IFNLR1, IGF1R, IGF2R, IGFBP1, IGFBP2, IGFBP3, IGFBP4, IGFBP6, IGFBP7, IGFBPL1, IGSF3, IGSF8, IKBKG, IKZF2, IL10, IL10RA, IL10RB, IL11, IL12A, IL12B, IL12RB1, IL13, IL13RA1, IL15, IL15RA, IL16, IL17A, IL17C, IL17D, IL17F, IL17RA, IL17RB, IL18, IL18BP, IL18R1, IL18RAP, IL19, IL1A, IL1B, IL1R1, IL1R2, IL1RAP, IL1RN, IL2, IL20, IL20RA, IL22RA1, IL24, IL2RA, IL2RB, IL32, IL33, IL33R, IL34, IL36R, IL3RA, IL4, IL4R, IL5, IL5RA, IL6, IL6R, IL6ST, IL7, IL7R, ILKAP, IMPA1, ING1, INHBC, INPP1, INPPL1, IPCEF1, IQGAP2, IRAG2, IRAK1, IRAK4, IRF9, ISLR2, ISM1, ITGA11, ITGA5, ITGA6, ITGAM, ITGAV, ITGB1, ITGB1BP1, ITGB1BP2, ITGB2, ITGB5, ITGB6, ITGB7, ITIH3, ITM2A, IVD, JAM2, JCHAIN, JUN, KAZALD1, KCNIP4, KDR, KEL, KIFBP, KIR2DL3, KIR3DL1, KIRREL2, KIT, KITLG, KLB, KLK1, KLK10, KLK11, KLK12, KLK13, KLK14, KLK4, KLK6, KLK8, KLRB1, KLRD1, KPNA1, KRT14, KRT18, KRT19, KRT5, KYAT1, KYNU, L1CAM, LACTB2, LAG3, LAIR1, LAIR2, LAMA4, LAMP2, LAMP3, LAP3, LAT, LAT2, LAYN, LBP, LBR, LCN2, LDLR, LEFTY2, LEP, LEPR, LGALS1, LGALS3, LGALS4, LGALS7B, LGALS8, LGALS9, LGMN, LHB, LHPP, LIF, LIFR, LILRA2, LILRA5, LILRB1, LILRB2, LILRB4, LILRB5, LPCAT2, LPL, LPO, LRIG1, LRP1, LRP11, LRPAP1, LRRC25, LRRN1, LSM1, LSP1, LTA, LTA4H, LTBP2, LTBP3, LTBR, LTO1, LXN, LY6D, LY75, LY9, LY96, LYAR, LYN, LYPD1, LYPD3, LYPD8, MAD1L1, MAEA, MAGED1, MANF, MANSC1, MAP2K6, MAP3K5, MAP4K5, MAPK9, MAPT, MARCO, MASP1, MATN2, MATN3, MAVS, MAX, MB, MCAM, MCFD2, MDGA1, MDK, MED18, MEGF10, MEGF9, MEP1B, MEPE, MERTK, MESD, MET, METAP1, METAP1D, METAP2, METRNL, MFAP3, MFAP5, MFGE8, MGLL, MGMT, MIA, MICA, MIF, MILR1, MITD1, MLN, MME, MMP1, MMP10, MMP12, MMP13, MMP2, MMP3, MMP7, MMP8, MMP9, MNDA, MOG, MPHOSPH8, MPI, MPIG6B, MPO, MRPL46, MSLN, MSMB, MSR1, MSRA, MSTN, MTPN, MUC13, MUC16, MVK, MYO9B, MYOC, MZB1, MZT1, NAAA, NADK, NAMPT, NBL1, NBN, NCAM1, NCAM2, NCAN, NCF2, NCK2, NCLN, NCR1, NCS1, NDRG1, NDUFS6, NECTIN2, NECTIN4, NEFL, NELL1, NELL2, NF2, NFASC, NFATC1, NFATC3, NFKBIE, NGF, NID1, NID2, NINJ1, NME3, NMNAT1, NOMO1, NOS1, NOS3, NOTCH1, NOTCH3, NPDC1, NPM1, NPPB, NPPC, NPTN, NPTX1, NPTXR, NPY, NQO2, NRCAM, NRP1, NRP2, NRTN, NSFL1C, NT5C3A, NT5E, NTF3, NTF4, NTRK2, NTRK3, NUB1, NUCB2, NUDC, NUDT2, NUDT5, NXPH1, OBP2B, ODAM, OGFR, OGN, OLR1, OMD, OMG, OPTC, OSCAR, OSM, OSMR, OXT, P4HB, PADI2, PADI4, PAEP, PAG1, PAK4, PAM, PAMR1, PAPPA, PARK7, PARP1, PBLD, PCDH1, PCDH17, PCOLCE, PCSK9, PDCD1, PDCD1LG2, PDCD5, PDCD6, PDGFA, PDGFB, PDGFC, PDGFRA, PDGFRB, PDLIM7, PDP1, PEAR1, PEBP1, PECAM1, PFDN2, PFKFB2, PGF, PGLYRP1, PHOSPHO1, PI3, PIGR, PIK3AP1, PIK3IP1, PILRA, PILRB, PKLR, PLA2G10, PLA2G15, PLA2G1B, PLA2G2A, PLA2G4A, PLA2G7, PLAT, PLAU, PLAUR, PLIN1, PLIN3, PLPBP, PLTP, PLXDC1, PLXNA4, PLXNB1, PLXNB2, PLXNB3, PM20D1, PMVK, PNLIPRP2, PNPT1, PODXL, PODXL2, POLR2F, PON2, PON3, PPCDC, PPIB, PPM1A, PPME1, PPP1R12A, PPP1R2, PPP1R9B, PPP3R1, PPY, PQBP1, PRCP, PRDX1, PRDX3, PRDX5, PRDX6, PREB, PRELP, PRKAB1, PRKAR1A, PRKCQ, PRKRA, PRL, PROC, PROK1, PRSS2, PRSS27, PRSS8, PRTFDC1, PRTG, PRTN3, PSG1, PSIP1, PSMA1, PSMD9, PSME1, PSME2, PSMG3, PSPN, PSRC1, PTEN, PTGDS, PTH1R, PTK7, PTN, PTPN1, PTPN6, PTPRF, PTPRM, PTPRN2, PTPRS, PTS, PTX3, PVALB, PVR, PXN, QDPR, QPCT, RAB37, RAB6A, RAB6B, RABEPK, RABGAP1L, RAD23B, RANGAP1, RARRES1, RARRES2, RASA1, RASSF2, RBKS, RBP2, RBP5, RCOR1, REG1A, REG1B, REG3A, REG4, RELT, REN, RET, RETN, RGMA, RGMB, RGS8, RHOC, RIGI, RILP, RNASE3, RNASET2, RNF41, ROBO1, ROBO2, ROR1, RP2, RRM2, RRM2B, RSPO1, RSPO3, RTBDN, RTN4R, RUVBL1, RWDD1, S100A11, S100A12, S100A16, S100A4, S100P, SAMD9L, SCAMP3, SCARA5, SCARB1, SCARB2, SCARF1, SCARF2, SCG2, SCG3, SCGB1A1, SCGB3A1, SCGB3A2, SCGN, SCLY, SCP2, SCRN1, SDC1, SDC4, SELE, SELP, SELPLG, SEMA3F, SEMA4C, SEMA4D, SEMA7A, SEPTIN9, SERPINA11, SERPINA12, SERPINA9, SERPINB1, SERPINB5, SERPINB6, SERPINB8, SERPINB9, SERPINE1, SESTD1, SETMAR, SEZ6L, SEZ6L2, SF3B4, SFRP1, SFTPA1, SFTPA2, SFTPD, SH2B3, SH2D1A, SHMT1, SIAE, SIGLEC1, SIGLEC10, SIGLEC15, SIGLEC5, SIGLEC6, SIGLEC7, SIGLEC9, SIRPA, SIRPB1, SIRT2, SIRT5, SIT1, SKAP1, SKAP2, SLAMF1, SLAMF6, SLAMF7, SLAMF8, SLC16A1, SLC27A4, SLC39A14, SLC39A5, SLIT2, SLITRK2, SLITRK6, SMAD1, SMAD5, SMARCA2, SMOC1, SMOC2, SMPD1, SMPDL3A, SNAP23, SNAP29, SNCG, SNX9, SOD1, SOD2, SORCS2, SORD, SORT1, SOST, SPARC, SPARCL1, SPINK1, SPINK4, SPINK5, SPINK6, SPINT1, SPINT2, SPOCK1, SPON1, SPON2, SPP1, SPRY2, SRC, SRP14, SRPK2, SSB, SSC4D, SSC5D, ST3GAL1, ST6GAL1, STAMBP, STAT5B, STC1, STC2, STIP1, STK11, STK24, STK4, STX16, STX4, STX6, STX8, STXBP3, SUGT1, SULT1A1, SULT2A1, SUMF2, SUSD1, SUSD2, TACC3, TACSTD2, TAFA5, TANK, TARBP2, TBC1D17, TBC1D23, TBC1D5, TBCB, TBCC, TBL1X, TCL1A, TCL1B, TCN2, TDRKH, TEK, TFF1, TFF2, TFF3, TFPI, TFPI2, TFRC, TGFA, TGFB1, TGFBI, TGFBR2, TGFBR3, TGM2, THBD, THBS2, THBS4, THOP1, THPO, THY1, TIA1, TIE1, TIGAR, TIMD4, TIMP1, TIMP3, TIMP4, TINAGL1, TJAP1, TLR3, TMPRSS15, TMPRSS5, TMSB10, TNC, TNF, TNFAIP8, TNFRSF10A, TNFRSF10B, TNFRSF10C, TNFRSF11A, TNFRSF11B, TNFRSF12A, TNFRSF13B, TNFRSF13C, TNFRSF14, TNFRSF19, TNFRSF1A, TNFRSF1B, TNFRSF21, TNFRSF4, TNFRSF6B, TNFRSF8, TNFRSF9, TNFSF10, TNFSF11, TNFSF12, TNFSF13, TNFSF13B, TNFSF14, TNNI3, TNR, TNXB, TP53, TP53INP1, TPMT, TPP1, TPPP3, TPSAB1, TPT1, TRAF2, TREM1, TREM2, TREML2, TRIAP1, TRIM21, TRIM5, TSHB, TSLP, TSPAN1, TST, TXLNA, TXNDC15, TXNDC5, TXNRD1, TYMP, TYRO3, UBAC1, ULBP2, UMOD, UNC5C, USO1, USP8, UXS1, VAMP5, VASH1, VASN, VAT1, VCAM1, VCAN, VEGFA, VEGFC, VEGFD, VIM, VMO1, VNN2, VPS37A, VPS53, VSIG2, VSIG4, VSIR, VSTM1, VSTM2L, VTA1, VTCN1, VWA1, VWC2, VWF, WARS1, WAS, WASF1, WASF3, WFDC12, WFDC2, WFIKKN1, WFIKKN2, WIF1, WNT9A, WWP2, XCL1, XG, XPNPEP2, XRCC4, YES1, YTHDF3, ZBTB16, ZBTB17
Column: BLOODA_ADV-2024-014467-mmc1.xlsx-Olink_data-gene

Paper: PMC11787483
